Paper: PMC12733480
Gene lists read by software from the paper's tables and supplementary files (Rummagene). Names were converted to human gene symbols, whatever the organism studied; row order is not kept.

Column: ijms-26-12140.nxml-Table_2-Porcine_Gene
Genes (27): ANPEP ANTXR1 CD163 CD46 CNR2 DNAJC14 DRD2 EMC3 ESR1 FBXO32 FUT1 GGTA1 GLI2 HSPA1A LGALS12 MSTN NANOS2 RELA RSAD2 RYR1 SLC35A1 SPTBN4 STK11 TMEM41B TMPRSS2 UCP1 VIM
